Paper: PMC13753300
Source: Rummagene, which extracts columns of genes from supplementary tables. Genes are given as human symbols even where the study used another organism, and not in the table's order.

Column: 13036_2026_762_MOESM7_ESM.docx-0-Gene; 13036_2026_762_MOESM8_ESM.docx-0-Gene
Genes (11): ENAM, GAPDH, SLC35B4, EFR3B, PRUNE2, SLC35F1, BTN3A3, SEMA4D, KCNK10, AZGP1, CX3CR1
